Paper: PMC10619631
Gene lists read by software from the paper's tables and supplementary files (Rummagene). Names were converted to human gene symbols, whatever the organism studied; row order is not kept.

Column: SC-014-D3SC02238B-s001.xlsx-Table_S_25-N
Genes (7): KRT5, KRT3, KRT20, KRT4, KRT1, KRT19, KRT7
